Gene lists read by software from the paper's tables and supplementary files (Rummagene). Names were converted to human gene symbols, whatever the organism studied; row order is not kept.

Genes (17): PLCB4 TGFBR2 MAPK10 PRKAG2 NEDD4L PIK3R1 CBL CBLB SMURF2 FOXO1 PIK3CD PLCB1 SMAD3 SMAD2 CDC16 PIK3R3 PIK3CA
Column: pone.0165581.s009.docx-0-Symbol
Caption: did exhibit above-baseline changes in mean expressions, they frequently contained several common KR12-bound genes (**S3 Table**)  List of KR12-bound genes that participate in one or more KEGG pathways deemed to have statistically significant changes (from S2 Table) upon KR12 binding, and their relations to KRAS via the frequency of co-occurrence in KRAS-implicated pathways.(DOCX)  Click here for additional data file

Genes (16): FGFR1 KIT BCL2 ATM MECOM RALA TCF7L1 E2F3 CREBBP PRKCB STK4 PRKCA ADCY8 RPTOR PLCG2 CTBP1
Column: pone.0165581.s009.docx-0-Symbol_1

Paper: PMC5087912
